Paper: PMC3562147
Gene lists read by software from the paper's tables and supplementary files (Rummagene). Names were converted to human gene symbols, whatever the organism studied; row order is not kept.

Column: 1471-2334-13-13.nxml--Unnamed_0
Caption: profile in PTB and ETB cases as compared with EC we measured IFN-γ, TNF-α, IL-**2**  Increased TNFα, IL-6 and IL-10 with down-regulated IFN-γ in tuberculosis along with disease spectrumIFN-γTNFαIL-2IL-4IL-6IL-10IL-17
Genes (5): IL4, IL10, IL17A, IL6, IL2
